Paper: PMC5427887
Source: Rummagene, which extracts columns of genes from supplementary tables. Genes are given as human symbols even where the study used another organism, and not in the table's order.

Column: 41598_2017_Article_192.nxml--Unnamed_0
Caption: the human population that collectively make up the haplotypes HHA through HHG (Supplementary Table **1**)  Frequency of different CCR5 promoter haplotypes in the HIV+ population and normal controlsHaplotypeHHAHHBHHCHHDHHEHHFHHG1HHG2
Genes (5): ANOS1, ATP2C1, CASR, IHH, SHH
